Gene lists read by software from the paper's tables and supplementary files (Rummagene). Names were converted to human gene symbols, whatever the organism studied; row order is not kept.

Genes (10): ATP7A, ATP7B, CDKN2A, DLAT, DLD, HSPA1A, PDC, PDHA1, PDHB, SLC31A1
Column: fendo-15-1344729.nxml-Table_1-Name

Paper: PMC11188452
